Paper: PMC3005952
Gene lists read by software from the paper's tables and supplementary files (Rummagene). Names were converted to human gene symbols, whatever the organism studied; row order is not kept.

Column: SRCM2011-837474.nxml--FET_partner
Caption: the FET RNA-binding domain is replaced by the DNA-binding domain of the transcription factor (**Table 2**)  FET gene fusions in cancer. TF: transcription factorFLI1ERGETV1ETV4FEVNFATC2ZNF278POU5F1homeoboxCREB3L1DDIT3ATF1bZIPWT1NR4A3nuclear receptorZNF384TAF15
Genes (6): CREB1 EWSR1 FUS NR4A3 PBX1 TAF15

Column: SRCM2011-837474.nxml--TF_partner
Genes (16): ATF1 CREB3L1 DDIT3 ERG ETV1 ETV4 FEV FLI1 LBX1 NFATC2 NR4A3 PATZ1 POU5F1 TAF15 WT1 ZNF384
